Paper: PMC8010105
Gene lists read by software from the paper's tables and supplementary files (Rummagene). Names were converted to human gene symbols, whatever the organism studied; row order is not kept.

Column: 41598_2021_86504_MOESM2_ESM.docx-0-A1
Caption: DNA repair genes from the KEGG portal (https://www.kegg.jp/) and the previous literature (Supplementary Table **S1**)  Supplementary Information 2
Genes (37): APTX, MSH5, PARP2, MRE11, PARP1, ERCC6, ERCC4, NEIL3, BRCA2, MSH6, PMS2, MSH3, PARP4, MSH4, APLF, RAD51, APEX1, ALKBH2, MMS19, CUL4B, NHEJ1, SSBP1, MPG, FAN1, CDK7, XPA, SLX4, ALKBH3, APEX2, PARP3, TOP3A, EME2, EME1, MSH2, XRCC1, MNAT1, RPA1

Column: 41598_2021_86504_MOESM2_ESM.docx-0-ARTD1
Caption: DNA repair genes from the KEGG portal (https://www.kegg.jp/) and the previous literature (Supplementary Table **S1**)  Supplementary Information 2
Genes (43): MPG, BLM, RNH1, RNASEH1, MCM2, PARP1, NEIL2, PARP4, RMI2, BRCA1, NEIL3, HES1, DCLRE1C, PALB2, PCNA, PMS2, NBN, PER1, RPA1, BRCA2, RMI1, PARP3, BACH1, PARP2, FANCL, POLL, TOPBP1, GTF2H5, SSBP1, RPA2, RAD51, ATRIP, ATR, ATM, UBE2T, RNASEH2A, RBX1, RNASEH2C, MRE11, NEIL1, TOP3A, PMS1, BIVM-ERCC5

Column: 41598_2021_86504_MOESM2_ESM.docx-0-BRIP1
Caption: DNA repair genes from the KEGG portal (https://www.kegg.jp/) and the previous literature (Supplementary Table **S1**)  Supplementary Information 2
Genes (49): MCM2, POLE, CETN2, RAD51C, MNAT1, CDK7, RPA3, POLI, POLL, FAAP24, POLH, POLD3, POLD4, CCNH, POLA2, SLX4, RMI2, RAD51D, POLD2, APEX2, XRCC5, GTF2H5, POLG, POLE4, MCM5, MCM4, ERCC6, CCNL1, POLA1, GTF2H2, FAAP100, BRCA2, RFC1, POLD1, RMI1, POLK, ERCC8, POLE2, XRCC2, MCM7, RPA2, FANCL, POLN, POLE3, POLB, BRCA1, SEM1, TOP3B, MUS81

Column: 41598_2021_86504_MOESM2_ESM.docx-0-CENPS
Caption: DNA repair genes from the KEGG portal (https://www.kegg.jp/) and the previous literature (Supplementary Table **S1**)  Supplementary Information 2
Genes (45): MLH1, SYCP3, RPA4, RPA3, ERCC2, ERCC8, CHEK2, PRIM2, NBN, CLK2, CENPX, RECQL4, CUL4A, POLD1, NEIL3, ERCC1, NEIL2, NEIL1, CHEK1, FANCM, XRCC3, GTF2H2C, BRCA1, MCM4, MPG, POLE, ERCC5, ERCC6, PRKDC, FANCI, MCM7, XRCC4, NHEJ1, MLH3, POLA1, PRPF19, POLE3, PRIM1, WDR48, XRCC6, CETN2, NTHL1, CHAF1A, MSH2, SETMAR

Column: 41598_2021_86504_MOESM2_ESM.docx-0-CUL4B
Caption: DNA repair genes from the KEGG portal (https://www.kegg.jp/) and the previous literature (Supplementary Table **S1**)  Supplementary Information 2
Genes (47): PRKDC, RAD50, RECQL, DNA2, CUL4B, POLH, UNG, RAD51C, DCLRE1C, DNTT, ERCC3, GTF2H3, POLI, ERCC6, RAD51D, CCNH, GTF2H1, DCLRE1A, RAD23B, MRE11, XPC, RAD51B, DMC1, DUT, ERCC2, RAD9A, SEM1, POLE2, MNAT1, DDB2, POLK, CENPX, MCM2, GTF2H4, REV1, GTF2H5, NEIL3, RAD52, RBBP8, ECD, DDB1, TELO2, DCLRE1B, RAD51, RAD54B, RAD54L, RNASEH2B

Column: 41598_2021_86504_MOESM2_ESM.docx-0-EME1
Caption: DNA repair genes from the KEGG portal (https://www.kegg.jp/) and the previous literature (Supplementary Table **S1**)  Supplementary Information 2
Genes (44): FANCD2, TP53BP1, TREX1, TREX2, REV1, EME2, GTF2H3, OGG1, RFC2, ERCC8, ERCC3, MCM7, ERCC1, RAD50, ERCC6, FANCB, RECQL5, SEM1, BIVM-ERCC5, TP53, FANCL, MCM3, ERCC5, NBN, PARP4, CENPX, SLX1A, FAAP100, SMUG1, FANCM, RMI1, ERCC4, MCM4, MUTYH, SLX1B, FAAP20, SHPRH, EXO1, CUL4B, MCM5, ENDOV, FANCC, FAAP24, ERCC2

Column: 41598_2021_86504_MOESM2_ESM.docx-0-FAAP95
Caption: DNA repair genes from the KEGG portal (https://www.kegg.jp/) and the previous literature (Supplementary Table **S1**)  Supplementary Information 2
Genes (43): MCM6, REV3L, DDB2, SPRTN, WDR48, SMUG1, SSBP1, NUDT1, UBE2V2, BRCA2, NTHL1, FANCE, UBE2N, MCM7, FANCI, ATR, MCM4, NABP2, BRCA1, FANCF, XRCC6, RIF1, UBE2A, DCLRE1C, SYCP3, PALB2, FANCB, FANCA, DDB1, SPO11, MCM3, FANCD2, FAN1, OGG1, RFC5, UBE2T, FANCC, PNKP, ERCC5, BRIP1, FANCG, FAH, UBE2B

Column: 41598_2021_86504_MOESM2_ESM.docx-0-FANCL
Caption: DNA repair genes from the KEGG portal (https://www.kegg.jp/) and the previous literature (Supplementary Table **S1**)  Supplementary Information 2
Genes (48): NEIL1, RFC2, XRCC6, MSH6, REV3L, EME2, USP1, UBE2T, POLE, DCLRE1C, BRCA2, SYCP3, HMGB1, DNTT, ERCC4, RAD51C, PARP1, PRKDC, RFC4, PALB2, MCM7, POLQ, NTHL1, GTF2H4, GTF2H2, UNG, ERCC3, SLX4, RAD51, TDP1, TDG, ATR, POLD3, SLX1A, SMUG1, FEN1, GEN1, BRCA1, GTF2H1, NEIL3, CDK7, SLX1B, PRIM1, MLH1, POLM, TDP2, FANCM, MSH2

Column: 41598_2021_86504_MOESM2_ESM.docx-0-HNPCC
Caption: DNA repair genes from the KEGG portal (https://www.kegg.jp/) and the previous literature (Supplementary Table **S1**)  Supplementary Information 2
Genes (50): HES1, UBE2T, RPA1, MLH1, RAD18, RPA4, DDB1, APEX2, RNASEH2A, WRN, RNASEH2C, OGG1, MSH2, RNF168, DCLRE1C, PRKDC, TDG, RAD54L, FEN1, RAD17, RAD51, RAD23A, POLE3, MSH6, ERCC1, JUNB, XRCC3, XRCC5, XRCC4, RAD23B, PARP4, RFC4, MNAT1, HUS1, XAB2, FAN1, UVSSA, XRCC6, RNF4, PMS2, WDR48, NTHL1, RNF8, MLH3, RBX1, RFC3, RAD50, RRM2B, BRCA1, FANCG

Column: 41598_2021_86504_MOESM2_ESM.docx-0-GTF2H2C_2
Caption: DNA repair genes from the KEGG portal (https://www.kegg.jp/) and the previous literature (Supplementary Table **S1**)  Supplementary Information 2
Genes (45): RAD54L, LIG1, RFC5, XPC, RFC3, NEIL1, HES1, RPA2, RFC1, GTF2H5, RAD23B, TOP3B, RPA1, GTF2H2C_2, LIG3, HMGB1, XRCC5, HLTF, CDK7, LIG4, GTF2H3, RAD23A, MSH2, GTF2H4, RNASEH2A, BLM, DDB1, NEIL3, MCM3, RNASEH1, H2AX, HAP1, SYCP3, MSH6, MCM4, DNA2, UNG, ERCC3, XPA, RDM1, EXO1, FAN1, HELQ, RAD51, RAD51B

Column: 41598_2021_86504_MOESM2_ESM.docx-0-MCG40308
Caption: DNA repair genes from the KEGG portal (https://www.kegg.jp/) and the previous literature (Supplementary Table **S1**)  Supplementary Information 2
Genes (39): MCM3, POLL, RNASEH1, MUS81, FEN1, MED1, RAD1, MCM6, POLD3, PMS2, RAD51B, MCM5, ERCC5, ERCC4, MUTYH, MGMT, DDB1, MCM2, MBD4, MCM7, RBX1, MPG, ERCC2, XPC, CENPX, MCM4, RAD54B, RNASEH2B, MAD2L2, POLD1, POLH, OGG1, RFC1, ATR, POLM, RMI2, MDC1, MSH6, POLN
